Source: Rummagene, which extracts columns of genes from supplementary tables. Genes are given as human symbols even where the study used another organism, and not in the table's order.

Genes (210): AMBRA1, APOL1, ARNT, ARSA, ARSB, ATF4, ATF6, ATG10, ATG12, ATG16L1, ATG16L2, ATG2A, ATG2B, ATG3, ATG4A, ATG4B, ATG4C, ATG4D, ATG5, ATG7, ATG9A, ATG9B, ATIC, BAG1, BAG3, BAK1, BAX, BCL2, BCL2L1, BECN1, BID, BIRC5, BIRC6, BNIP1, BNIP3, BNIP3L, CALCOCO2, CAMKK2, CANX, CAPN1, CAPN10, CAPN2, CAPNS1, CASP1, CASP3, CASP4, CASP8, CCL2, CCR2, CD46, CDKN1A, CDKN1B, CDKN2A, CFLAR, CHMP2B, CHMP4B, CLN3, CTSB, CTSD, CX3CL1, CXCR4, DAPK1, DAPK2, DDIT3, DIRAS3, DLC1, DNAJB1, DNAJB9, DRAM1, EDEM1, EEF2, EEF2K, EGFR, EIF2AK2, EIF2AK3, EIF2S1, EIF4EBP1, EIF4G1, ERBB2, ERN1, FADD, FAS, FKBP1A, FKBP1B, FOS, FOXO1, FOXO3, GAA, GABARAP, GABARAPL1, GABARAPL2, GAPDH, GNAI3, GOPC, GRID1, GRID2, HDAC1, HDAC6, HGS, HIF1A, HSP90AB1, HSPA5, HSPA8, HSPB8, IFNG, IKBKB, IKBKE, IL24, IRGM, ITGA3, ITGA6, ITGB1, ITGB4, ITPR1, KIF5B, KLHL24, LAMP1, LAMP2, MAP1LC3A, MAP1LC3B, MAP1LC3C, MAP2K7, MAPK1, MAPK3, MAPK8, MAPK8IP1, MAPK9, MBTPS2, MLST8, MTMR14, MTOR, MYC, NAF1, NAMPT, NBR1, NCKAP1, NFE2L2, NFKB1, NKX2-3, NLRC4, NPC1, NRG1, NRG2, NRG3, P4HB, PARP1, PEA15, PELP1, PEX14, PEX3, PIK3C3, PIK3R4, PINK1, PPP1R15A, PRKAB1, PRKAR1A, PRKCD, PRKCQ, PTEN, PTK6, RAB11A, RAB1A, RAB24, RAB33B, RAB5A, RAB7A, RAC1, RAF1, RB1, RB1CC1, RELA, RGS19, RHEB, RPS6KB1, RPTOR, SAR1A, SERPINA1, SESN2, SH3GLB1, SIRT1, SIRT2, SPHK1, SPNS1, SQSTM1, ST13, STK11, TBK1, TM9SF1, TMEM74, TNFSF10, TP53, TP53INP2, TP63, TP73, TSC1, TSC2, TUSC1, ULK1, ULK2, ULK3, USP10, UVRAG, VAMP3, VAMP7, VEGFA, WDFY3, WDR45, WIPI1, WIPI2, ZFYVE1
Column: Table_3.XLSX-Sheet1-mRNA
Caption: evaluated by Pearson's correlation analysis, which was visualized into the heat map (Figure 2A; **Supplementary Table 3**)  The correlation analysis results between abnormally expressed lncRNAs and autophagy-related genes  Click here for additional data file

Paper: PMC8521014
